Source: Rummagene, which extracts columns of genes from supplementary tables. Genes are given as human symbols even where the study used another organism, and not in the table's order.

Genes (967): ALCAM YWHAQ PLRG1 RPL35A TJP2 AKR1C3 DAZAP1 NHSL3 NPM1 WDR62 CAP1 GEMIN4 XPNPEP3 TMEM97 HSPA4L MAP4 COQ2 ARHGAP39 PPP1R7 ADAM17 HACD2 SGTB RBM14 CALM3 KLC4 TMX4 SDHB TOMM22 NUP107 UQCRC2 BOLA3 CLYBL SCRIB PSMA6 KLC1 DDX27 JPT2 SLC2A1 LRRFIP1 YIPF3 TRAP1 MTX3 COX6C EWSR1 APC RPL37 NRAS EPDR1 MCM2 SMIM10L1 DLST ADRM1 SLC9D1 HSPB1 SHROOM3 ECSIT RPL8 NIPSNAP2 DDX6 CTSB ACBD5 NARS1 LGALS1 PAICS HNRNPA1 RRP12 NUP160 TERF2 MRPL38 MSTO1 PPIB NCAPH ATL3 CALD1 CLIC1 ENAH PHAX RNF213 NXNL1 PRRC2C SOD1 GARS1 CAPRIN1 POLRMT PAF1 RPS20 HNRNPH1 NUP205 SPR P4HA3 POLA2 MRI1 RBMX TNS4 CLK1 PCBP1 SSRP1 TXNRD1 SEC63 PHPT1 KPNA2 ERLEC1 PTGES3 LMO7 EXOC4 SRSF9 IQGAP1 SMTN CD14 PCK2 FAM222B SEC16A RNF13 PGRMC1 TMED10 RPL3 CHD2 MRPL46 HSDL2 MCUB TANK NDUFS7 SOAT1 GLDC UGDH RTN4 COX5A RPL18 MOCS3 IMMT EIF3I COQ8B ZC3HC1 OSTM1 EIF2A PKM FTH1 CCT7 MTCH1 MYL1 TKT CNTN1 RPL10 CWC22 CDC42EP4 HLTF FADS2 MTO1 GTF2I AARS2 TNFRSF10A PGM1 SRSF6 LDHA CCNT1 NPR3 HNRNPK GCDH ASNS TARS2 ALDH3A1 CPNE1 PRNP ITFG1 ABCC3 EIF4B HSPD1 BTN2A1 TUBB PPA2 UBE2E3 POLG PSME1 SNRNP70 COX5B SLC2A4 ACTN1 EHD2 ENDOG PCBD1 MRPL49 RDH11 PRKAR2A NUP214 PNP PDPR EIF3B AHNAK2 FAM120A RPUSD4 POMT2 BAG3 NUDT16 ENO1 MIPEP FKBP15 SCPEP1 HSP90AA1 MT-ND6 MESD SLC67A2 ACP6 MAK16 ADGRL2 SFPQ SUB1 PDCD11 TAGLN2 LARS1 ABL1 RPL13 P4HB PSMB7 DDB1 VASP CTNND1 HMGB1 FLNA SRSF2 U2SURP IFT46 PNPO MCM7 IGF1R CASC3 TEX2 RPS14 MYH9 TUBA1C TOM1L2 MDH2 TMEM109 KATNA1 KIF1B P4HTM HSPA8 CAPNS1 RPS3A VPS4B PIK3CA GLRX3 CXCL5 LMF2 PGAM1 RNH1 TCP1 PIK3C2A ATXN10 NHERF2 GALNS CCDC90B DLD SLIRP SRSF1 PFN1 YWHAZ CAD GUSB SERPINB6 TMEM223 TBCB CPSF1 TMEM126A AFG2A RSRC2 PPTC7 PSRC1 EDC4 DPP7 EIF4G1 SF3B3 PSIP1 ZC3HAV1 CANX C2orf69 DPYSL2 PKP2 VCP SAFB ALG1 IST1 AUH DOCK10 PPP1R9A TRADD PTGS2 USP5 PSMA7 EIF5A H4C1 TRIM28 MLPH ACP1 CDC40 KCTD10 TGM2 MAN2B1 THRAP3 HPGD CPT2 SHMT2 PSMD9 RALY ACAD10 DEK STAMBPL1 CS FOXP4 EPB41L1 CDH13 NONO SLC1A5 HPRT1 TOP3A CTSC MAPRE1 SART1 GLS SRSF3 POFUT4 ATP5F1C DSG2 TOR1AIP1 DDX17 SNTB2 PPIG DAG1 HEXA ROCK2 PDS5A YBX3 NUP98 RELB CREG1 AARS1 NEMP2 ITGB4 KHSRP EIF3E ANXA7 XRCC1 AKR1B10 UBR4 HNRNPC TNPO3 PAWR CCAR1 STK11IP SIPA1L3 MECR H3C15 EMD RPS11 YWHAB RBBP9 HDLBP HNRNPL OSBP SDC1 PDE12 STC2 RPN1 FIP1L1 ELAC2 DDX3X PGD ZNF326 TNFRSF1A ATXN2L GALK1 TUBB3 MRPS2 SYNJ2BP TIMMDC1 H2AC14 YARS2 RPL27 ABI2 SLC7A5 PRMT5 PRPF8 PC CNNM1 PIGT SPTBN1 CLN6 LARP4 UQCRQ MALSU1 MAP3K7 MAT2A BCKDK PDIA3 CCT3 FAM91A1 RPS15 NUBPL ZC2HC1A CCT5 MRPS35 EEF1G EEF1D GAA ZNF771 SNRNP200 ARFGEF1 KYNU CIT AK2 SLC39A7 MDN1 GPD2 NUMA1 TOMM40 ABCC1 RPL7A CDK5RAP1 EZR RBM39 PAAF1 PARD3 UCK1 SPATS2 PLEC ABCC4 KPNA6 MTCL1 FKBP11 TTC31 SERINC1 TXNDC15 PRDX3 RNF121 SHARPIN AHCTF1 UBR5 SLC25A5 MATR3 CCT6A CRAT NCOR2 SCAF1 AACS VIM SAR1B CYP24A1 ELMO2 MRPS12 CLPP CRIP1 PDIA4 PPP1R12A PSMB2 TPI1 ERO1A SND1 HTATSF1 FTSJ3 ALDH4A1 FAM53C NUDT6 ANXA1 TRA2B MIF STARD7 ATP2B1 YLPM1 RTF1 DDT DDX20 TASOR PTBP1 RPS3 CIP2A F11R NLN BPTF SFRP1 TYSND1 HNRNPD ACSF3 FIBP COQ7 RPL18A NEDD4 CAVIN1 RHBDF2 EEF1A1 PSMC2 ZNF460 AKAP1 PRKRA MYOF XPO1 DNLZ ATP6AP1 PEX6 DYNC1H1 LASP1 SMIM10L2A PRKDC AHSA1 SACK1H FADS1 PSMD3 CHMP1A RHOA GNPTAB PSEN1 SPTAN1 RPS5 AGFG1 TNFRSF10B GTPBP8 RAMAC METTL9 AGR3 NDUFAB1 CTSZ IRF2BP2 MARS2 TXNL1 PSMB1 ACTB PRDX4 EIF3A RPL22 POGLUT3 PMPCB USP34 PTCD1 KANK2 ACLY TSG101 GPC1 CWC15 WNK1 NOC2L LOC102724594 SRRM2 TCTN2 LIMS3 LRPAP1 SP1 SLC33A1 HYOU1 CLUH GLRX2 COPA PNN DIMT1 BABAM1 SENP3 ZNF502 UQCC4 PELP1 KTN1 CEP170 DHX36 CHP1 PNPT1 NSMCE1 PLS3 NDUFV2 LUZP1 EIF5 RPL31 ZYG11B CTNNBL1 ZMAT5 HNRNPF FSCN1 CHD1 ATP5IF1 LARP1 DNMBP NDUFS3 GPC6 MRPL2 AKR1C2 DAP3 COX6A1 ANXA4 CAPN2 LGALS3BP HSP90AB1 EDEM2 AKR1B1 LMAN1 RAB10 IL10RB CRYZ COX15 PPCDC KHDRBS1 EEF1B2 CD164 ILF3 SLC25A1 CLMN ACIN1 SLC35B2 NME7 AP1G1 EARS2 TFRC SDHC EIF3F DHX15 LMNA RPS23 SUPT5H LANCL2 NDUFAF5 PRSS23 SEC24B CLASP1 MTHFD2 SLTM RPL27A GOT2 KIF2A PEF1 FGA HNRNPH3 CCS DDX42 OPA1 YBX1 NOLC1 RPL19 GAPDH CNNM4 METTL8 ALDH9A1 EPS8L2 PGK1 DDX18 CLTC NSFL1C TOR4A SNX6 PDLIM1 PPP1CB MSRA SNRPD2 MTHFD1 RPS6KA3 CHAF1A GFOD2 TFB2M EXOC6 MYDGF WDR46 XAB2 ASPH IGFBP3 ITGA6 SMCHD1 EMSY PNKP FZD6 HNRNPA2B1 SLC4A2 HSPA5 PDIA6 TJP1 SAP130 GRID2IP GATD3 CD44 HNRNPU RPS13 ATP5F1B HMGCL CAMK2D ACTN4 GRAMD1A NOA1 AFF4 HUWE1 CAPN1 POLR1G TMEM165 AFG3L2 ALDOA APRT RBM8A HSPA9 PGAM5 DTYMK TOP1 RPS21 EEF2 MKNK1 ITPRID2 ATP1A1 KDM2A PYGB GNS UBA2 ALYREF TENT4B MED15 DDX5 TMEM43 MST1R SEPTIN9 BZW2 DARS1 THOC1 MTDH GPI MYBBP1A CASP3 ANXA3 OSGEP LAMA5 PATL1 RPL26L1 TAF15 D2HGDH ANXA11 STXBP2 MED21 METAP1D BLVRB STC1 LRPPRC FKBP1A TPR JPT1 BTF3 PUF60 TARS1 PPIA NPEPPS OVCA2 PUM1 AHNAK EMC1 SPEN GTF2F1 SEC61B PALLD TPM4 NOB1 TMX1 PTGR3 SLC39A10 CKAP5 ATP2A2 ANAPC1 XIAP MSRB3 AATF LMNB2 PSMB5 NPRL3 HSP90B1 PHB2 PTMA SHROOM1 RBM42 AKAP8 RAB5C SORT1 TARDBP PRICKLE2 HNRNPUL1 ALDH1A1 KLF16 DDX46 ABLIM1 PRDX5 DDI2 DDX47 ANP32A GCN1 TCOF1 ECI2 PRDX1 NAXE ATP8B4 BID PFAS DOCK4 CD22 NOL6 PSAP BACE2 TPP1 BCKDHB ANXA5 STOML2 TRIP12 OGDH HTRA2 SCO1 MAP7D1 MRPS23 SSBP1 PSMF1 RELL1 MTPAP SRC NDUFB2 RRP1B GANAB NIPSNAP1 RCN2 MYADM G6PD FKBP9 CTSF PTGES2 GPRIN1 PRRC2B DDX10 CDC73 SH3PXD2B GEMIN8 ANXA2 HSPA1B HSPA2 TCERG1 VPS35 AASDHPPT VAPA ACOT1 ISCA2 CD109 FLNB KRT18 PIP4K2A MED4 TNFRSF12A NHERF1 SELENOT EIF4A1 ARID1A RPL10A MRPL24 DHX9 IARS2 ZRANB3 SET ATP5F1A CTSD CIRBP PTRHD1 TFAM FOXRED1 SELENOF DARS2 PFKP FKBP10 NIPA1 PGAP3 SPTLC1 SF3B1 FUCA2 NEO1 RPL24 ATM CCT2 BCLAF1 NAP1L1 SF3A3 RPL4 PPM1G GALC RPSA CPOX LRP6 PIGK PROCR CAPZB FASTKD5 FBXO45 GSTP1 UBA1 EGLN1 TPRN IQSEC1 VARS1 ADGRG6 KIF4A TOMM34 FUBP1 MARK2 MTUS1 MISP FAM174A SURF4 NELFE LSM14A SERBP1 ASH2L OS9 FASN ZNF316 RPL30 TMEM70 PTBP3 MLYCD RPL29 RAI1 RPS6 ETFDH NKRF SCO2 RARS1 PDXK GATC ALDH18A1 DTD1 NRDC PPFIBP1 MLEC COX4I1 MCL1 IGSF11 WASL SPIN1 ATP5MC3 CLTA RPL15 MRPL4 EXOC6B MSN SH2D4A CTSA EPHA2 CCT4 RRBP1 FLOT1 DDX31 LAMC1 DVL3 S100A4 NUCLEOLIN NME4 EIF2S2 TIMM50 LMAN2L PPP1R10 PABPC1 MVP VCL NUCB1 SLC25A3 SDHA TLN1 VARS2 CDK11B UQCRFS1 SLC25A6 NACA USP24 NCLN GFM1 TRAPPC8 BAIAP2 TRMT5 CSDE1 NQO1
Column: 41467_2021_25796_MOESM7_ESM.csv--GN
Caption: The majority of these neo-N-termini showed enrichment at 2**4**  Supplementary Data 4

Genes (9): TYRP1 PIMREG CPT1C CASP3 RAB3IL1 CASP4 MEP1A HTRA2 MEP1B
Column: 41467_2021_25796_MOESM11_ESM.xlsx-ProteaseStats_IncreasedAbundanc-Protease_name
Caption: be associated with a causal protease using TopFIND 4.0, which links neo-N-termini to causal proteases3**8**  Supplementary Data 8

Genes (806): PNP SH2D4A SLC4A2 PRDX6 MYLK ALPK2 GATM TUBA1C SCRIB SELENOF ANP32A ARFGEF1 NUDT16 HTATSF1 DVL3 CREB1 SUPT5H TNS1 BZW2 LANCL2 ENDOG BOP1 NEDD4 MRPL4 MED25 ATAD2 SEC24C POLG YBX1 SERAC1 SFPQ CBX2 ZYX SRRM2 UBAP2L CCDC9 TAF1L MRM3 SORBS3 MTX1 PDHB HNRNPH3 SLC7A5 MTDH AFDN FLNA SEC22B RNF213 COPA UTRN MAP2K2 GLDC IDUA GLYCTK EIF2B4 TYSND1 HSP90AB1 TAF15 C1orf35 NUMA1 CCT5 TRMT5 HSPA8 MECR FOXRED1 SSR4 GNL1 BCKDK PHLDB2 DYNC1H1 EIF2A RBM5 COX15 CCDC86 FLNC RAB11FIP5 CLTB CLASP1 NCAPD2 RHOA EEF1G D2HGDH NUBP2 TRIP12 LRRC47 CEP170 ILF3 ABCB8 TFB2M PFAS NDRG1 TPR SON BTBD18 USP6NL CORO1B PNN HTRA1 FKBP4 MYEF2 SLC16A1 QTRT1 HSPG2 MKI67 ANXA4 TMEM40 WIPF2 FAM91A1 XPNPEP1 NCOR2 WBP11 SNX16 CTSZ DMAP1 HP1BP3 HSPA4L CLIC1 CFDP1 ITGAX ADD1 NOLC1 SFRP1 ADNP RPS13 EIF3I RNH1 ANXA11 PNPT1 MAP4K4 SUGP2 EIF3B YWHAB NSMCE1 YTHDF2 NUDCD2 TOMM40 MB21D2 PSMB4 NUBPL TUBB U2AF2 PRDX4 NLN PSMD12 COL4A1 CDK5RAP1 ESPL1 YIF1A RPL24 COPG1 PPP1R12A PAWR GANAB GUK1 FAM50A CUL4B AHNAK KHDRBS1 CTSL PIGK GPC4 POLRMT TLN1 UBA52 MYO9B MED21 ERAL1 RNF146 SNTB2 SLC9D1 CNOT9 SRSF6 MAPRE3 KLHDC10 LUZP1 HNRNPL YARS1 NDUFB2 PRKDC RAI1 LMAN2L ABCF1 SAP130 PJA2 ACIN1 TRAPPC12 HUWE1 PRSS23 NDUFV2 OCIAD1 TMEM109 PTBP1 ZC3HAV1 WIZ GAA ARHGEF2 SRP68 ETFDH SP1 YWHAG FHOD1 EEF2 TMEM43 RPS3A OS9 SMTN PDIA6 MCM7 ATM SNX3 RBM15 TSEN54 GDF15 MTO1 AAR2 VCP TNFRSF12A GCDH SH3PXD2B MEN1 RPL10A DDX17 PRKCSH G6PD NARS1 P4HA1 PELP1 SIAE EDC4 CASP3 MRPS11 YBX3 FUS NUP107 RELA TIMMDC1 LPP KIF3A DHX29 MRPS2 MYH9 CCT8 CLTC PDIA3 RPL15 EMC1 AKAP12 ATP5F1B UBA1 PSEN1 MCM3 MCAT INF2 HNRNPA2B1 CTSA DNAJC30 P4HTM METTL8 CCAR2 PABPC1 KANK2 RRP12 NPNT RNF13 RYBP APC CTSF SPTLC1 CNNM3 PCMT1 MFF GOLIM4 TARS2 DDX18 THOC6 C11orf58 PIN1 RPS19 GATD1 AIMP1 RAB12 IMMT ANK2 FKBP10 AGFG1 PSMB2 ARHGAP21 PAF1 THOC1 VCL SPTY2D1 IGFBP3 GMPS SCPEP1 ALDH18A1 EWSR1 FANCG RBCK1 CNOT7 SRC EDEM2 ARFGAP2 MCUB PHC2 RRBP1 UTP4 NCLN FKBP15 SND1 MAVS TMEM245 BCKDHB PMPCB LARP1 DHX9 ZFR TOR2A PRMT5 TBC1D1 MICAL3 PPP1CB SEPTIN9 PLSCR2 FKBP1A VPS4B PPIA ZNF771 SLC25A3 SCAF1 VARS1 COX5B OPA1 PRPF6 SMAD3 RPL10L TMEM165 DHX36 AIMP2 RPTOR WIPF1 CIT YARS2 MCM5 NUCLEOLIN ATP1A1 TFAM HSPB1 STAMBPL1 PHPT1 PFN1 CDS2 ATP5F1A KIF20A BOLA3 EXOC6B TMEM214 OSBPL6 TKT DCAF4L1 WNK1 CCNT1 XPO1 FYTTD1 LMTK2 MTFMT NPR3 ADAM17 ERAP1 LMNB2 MPLKIP HROB SGPP1 NPTN CARS1 SHMT2 COX5A GPKOW BRD4 TCP1 FRMD8 SMARCA5 VARS2 NEDD1 PSME1 SEPTIN2 ARHGAP26 GCN1 KIF3B PRPF8 TCIRG1 PICALM ALDH1A1 PPM1G ZMAT5 UIMC1 HNRNPA1 XRCC1 SLC39A10 PSMB9 ANLN SEPTIN11 PDIA4 EHMT2 HSD17B10 HNRNPC NCAPD3 TAF7 GFAP EIF4A1 LCOR SF3B1 NUCB1 XRN2 PARD3 USP5 TSC22D2 ESYT1 XRCC5 VCAN PIH1D1 MTERF4 RFX7 SF3A3 FOXP4 TRADD GLRX5 ARL6IP4 SEC24B UQCC4 ECSIT C8orf33 DNMT1 CDKN2AIP CTSC ANXA7 MAPK13 CTSB NPM1 MLYCD ANP32B SUN2 SIPA1L3 ABCC4 FAM169A DHDH VMA22 LONP1 PRICKLE2 ZC3H7A RPS6 MYL12A HDLBP DBN1 EPRS1 SLC29A1 EIF6 GOLGA3 TTC4 URB2 PIK3C2A EIF2B5 CALM1 MIA3 IRF2BP2 MLEC DIDO1 ACTN4 CD44 NAA30 WFS1 CLPP CAV2 GTF2I SPTAN1 HDGFL2 APRT CTNND1 HKDC1 P4HB KAT7 MARK2 LARS1 SMIM10 EFHD2 CLPTM1 KIF18B MCM6 TXNDC15 NFXL1 HNRNPU TXNL1 PHIP SPTBN1 ADGRG6 TRAFD1 NELFE RPS21 LIN7C AHSA1 CIRBP MICU1 GSTP1 NCBP2 ZC2HC1A VIM PPP1R18 DAP3 PHLDB1 CCT7 MRPL21 OSGEP DDX5 FXN EARS2 NUP98 CALD1 CRYBG1 BCAR1 RCN3 ZSCAN18 SURF4 PPTC7 F11R NLRX1 ANAPC1 PFKP FARS2 CRAT RRP1B NIPSNAP1 ITGB1 MIF EIF5 SNX2 KIF2A PDXK TCOF1 GSPT2 MAP7D1 NOB1 TTC31 PABPC4 LRRC15 HMGCL TMEM223 MRPL2 AARS2 AMACR AIFM1 FAM32A ACAA1 GRSF1 GNPTAB CSDE1 PCCB BCL2L1 FAM120A PSMD3 MAP2K3 PXN FASN POGZ KHSRP SAP18 TJP1 KTN1 CTSD PLEC NXNL1 TK2 RPS8 DDX27 ROR2 EIF4G1 KIAA1671 FAU NXF1 MOCS3 DDOST PUF60 GALNS DNLZ RACK1 SH3BP4 DNAJC9 H2BC3 TPP1 TRIM24 HSPA5 SPPL2B AATF PDLIM7 CAD RTCB CPSF7 ACO2 MYDGF MTCH1 MDH2 MTPAP RPUSD3 RCN2 IARS2 ARFGAP3 KANSL1 SEC61B FKBP11 RBBP6 PTPN14 FBLL1 ABHD11 MYADM FN1 SPRYD4 LMNA MON1B NDUFAF5 ANXA1 RTL1 DDX39B PPL DHX35 ACLY NUP214 PHF1 MTHFD1L SRSF9 BAZ1A CPT2 DBNL ADRM1 MALSU1 FADS1 ITGA6 ZCCHC8 EMD ZNF256 IPO5 RPN1 RPL30 CRIP2 GART PTGR3 ATP6V1B2 DSG2 POMT2 BRAT1 OSTM1 PC ATP2B1 CCN1 PGAM5 LMAN1 ATP2A1 GPD2 PSMD2 SHC1 PRNP REPS1 SULF2 PTBP3 MTM1 MAT2A SERPINH1 DPP7 SUPT16H HPRT1 MED4 TBC1D5 XPNPEP3 TUFM FBXO45 PML SYNE2 RPUSD2 ISCA2 RMDN3 MRPS12 GTPBP8 CHAF1A COX4I1 WDR91 RBM4B HSPA9 BCLAF1 MAGED2 SP100 SETD1A ABLIM1 HECTD1 HTRA2 ACAD10 EIF3E NUCKS1 CHD1 TPI1 KLF16 CALR ACSF3 OCRL TAGLN2 UBE2O MRPL46 ERO1A G3BP1 HNRNPLL NDUFS3 AACS HNRNPM PDF DDX1 LAMTOR1 KIF5B LGALS1 TMED10 PSIP1 SAFB BST1 PDLIM4 VGF RNF121 NAP1L1 H2AC25 ZC3HC1 SRSF5 PLAT APLP2 IGDCC4 AKR1C3 CDH13 BAG3 ORAI3 TUBA1A SSBP1 KDM2A RBM10 HSPD1 PCNA PATL1 PCBP1 NDUFAB1 ARPC4 HDGF USP47 ATP6AP1 ZNF655 H1-5 TSLIG3B CWC15 MAPRE1 COQ7 LASP1 CDK6 ZNF316 POGLUT3 ABI2 ASPH RPS3 ARL3 FKBP9 KPNA2 TOR1AIP1 LETM1 ATXN2 MACF1 CLINT1 VAPA MANF CTNNB1 PSAP ATRX HNRNPH1 PRDX1 SORT1 NDUFAF3 TOM1 ZNRF2 PSMA5 ALYREF MSN MMS19 SLC25A6 ANXA5 ZNF598 EZR HLA-DMA RBM26 ENO1 SF3B2 BACE2 PGAP3 DDX6 RPS14 HSP90B1 USP8 CLNS1A ACTN1 PTGES2 DNTTIP2 TRIM28 SDHB ETS1 DPYSL3 TUBB4B HNRNPD OGDH
Column: 41467_2021_25796_MOESM8_ESM.csv--GN
Caption: the two viral proteases. Data for all quantified and filtered N- and neo-N-termini from A**5**  Supplementary Data 5

Paper: PMC8455558
